Paper: PMC9981268 (part 1 of 2)
Source: Rummagene, which extracts columns of genes from supplementary tables. Genes are given as human symbols even where the study used another organism, and not in the table's order.

Column: mmc5.docx-0-In_this_study
Caption: Supplemental Table S4
Genes (43): ACTB ADGRL1 ALCAM ALDOA ANXA5 APLP2 APOD APOE APP AXL B2M CD44 CHGA CHI3L1 CLEC3B CLU COL1A1 COL1A2 CORO1A CP CSF1R DCN F2 FABP4 FAM3C FGG FTL LRG1 MMP2 PFN1 PLG PRDX1 PRDX2 PRDX6 RHOA SERPINA3 SLC2A1 SOD2 SPP1 TF THBS1 TTR TUBA1B

Column: mmc2.xlsx-Library_by_DDA__RM-Unnamed_1
Caption: Supplemental Table S1
Genes (863): A1BG AAMDC ABHD14B ABI3BP ACAA1 ACAA2 ACAD10 ACADM ACADS ACADVL ACAT2 ACE ACLY ACO2 ACSL1 ACTA2 ACTB ACTN1 ACTN4 ACTR2 ACTR3 ACYP2 ADA2 ADAM23 ADAMTS1 ADD1 ADD3 ADGRB1 ADGRL1 ADH1B ADIRF ADPRS AEBP1 AFM AGA AGO2 AGRN AGT AHCY AHNAK AHSG AHSP AIFM1 AIFM3 AK1 AKAP12 AKR1A1 AKR1B1 AKR1B10 ALAD ALB ALCAM ALDH1A1 ALDH1A2 ALDH6A1 ALDOA ALDOC ALOX15 AMBP ANG ANK1 ANP32B ANXA11 ANXA2 ANXA5 ANXA6 AP2A1 APCS APEH APEX1 APLP1 APLP2 APMAP APOA1 APOA2 APOA4 APOB APOC2 APOD APOE APOH APP ARHGAP1 ARHGDIB ASPA ASRGL1 ATIC ATOX1 ATP1A4 ATP5F1A ATP5F1B ATP6AP1 ATRN AVP AXL AZGP1 B2M B3GALNT1 B4GAT1 BCAN BGN BLVRB BMP1 BPGM BPNT2 BTD C1QB C1QC C1QTNF5 C1S C3 C4BPA C5 C6 C7 C8A C8B C8G C9 CA1 CACNA2D1 CACNA2D2 CADM1 CADM3 CADM4 CALB1 CALD1 CALM3 CAMK2A CAND1 CAP1 CAPG CAPN1 CAPZB CARHSP1 CAT CBLN3 CBR1 CCN2 CCN3 CCT3 CCT4 CCT6A CCT7 CCT8 CD109 CD14 CD163 CD200 CD38 CD44 CD55 CD59 CD5L CDC37 CDH1 CDH11 CDH13 CDH15 CDH2 CDH4 CDH6 CELSR2 CFB CFD CFH CFHR5 CFI CFL1 CFP CHGA CHGB CHI3L1 CHIT1 CHL1 CHRD CHST10 CIAO2A CKB CKM CLEC11A CLEC3B CLIC1 CLIC6 CLSTN1 CLSTN3 CLTB CLTC CLU CNDP1 CNN1 CNN3 CNTFR CNTN1 CNTN2 CNTN6 CNTNAP4 COL12A1 COL14A1 COL18A1 COL1A1 COL1A2 COL3A1 COL6A1 COL6A2 COL6A3 COLEC12 COPS4 CORO1A COX5A COXFA4 CP CPE CPN2 CPPED1 CPQ CR1 CRABP1 CRIP2 CRTAC1 CRYAB CRYZ CS CSF1 CSF1R CSRP1 CSRP2 CST3 CST6 CSTB CTSA CTSD CTSL CTSZ CTTN CUTA CYCS CZIB DAG1 DBI DCC DCN DCTN2 DCUN1D1 DDAH1 DDI2 DDT DDX17 DECR1 DES DHDH DIPK2B DKK3 DLAT DLD DLST DMTN DNAH5 DNAJB2 DNER DNPEP DPEP2 DPP7 DPY30 DPYSL2 DPYSL3 DSC3 DSP DSTN ECHS1 ECM1 ECM2 EEA1 EEF1A1 EEF1B2 EEF1D EEF1G EFCAB7 EFEMP1 EFHD2 EHD2 EHD3 EIF3J EIF5A EMC10 ENDOD1 ENO1 ENO2 ENO3 ENPP2 EPB41 EPB42 EPDR1 EPHA4 ERH ERN1 ESD ETFA ETFB EXTL2 EZR F10 F12 F2 F5 FABP4 FABP5 FABP7 FAM3C FASN FAT2 FBLN1 FBLN2 FBLN5 FBN1 FBXO7 FCN3 FERMT2 FERMT3 FETUB FGA FGB FGFR1 FGFR2 FGG FHL1 FKBP11 FKBP2 FKBP3 FLNA FLNC FMOD FN1 FOLR1 FRZB FSTL4 FSTL5 FTH1 FTL FUCA1 FUCA2 FXN FXYD1 GAA GALE GALNS GALNT18 GANAB GAPDH GAS6 GC GCLC GCLM GDI2 GFAP GFRA2 GLB1 GLIPR2 GLOD4 GLRX GM2A GMFG GNB1 GOLM1 GOT1 GOT2 GPC1 GPD1 GPD2 GPI GPLD1 GPR37 GPR37L1 GPX1 GPX3 GSDMA GSR GSS GSTM2 GSTP1 H1-2 H1-5 H2AC12 H2BC5 HADH HADHA HADHB HAPLN4 HBB HBM HBQ1 HEBP2 HEXA HEXB HGFAC HINT1 HK1 HMGN3 HNRNPA2B1 HNRNPDL HNRNPK HNRNPR HP HPR HPRT1 HPX HRG HSP90AA1 HSP90B1 HSPA4 HSPA5 HSPA8 HSPA9 HSPB1 HSPD1 HSPG2 HTRA1 ICAM1 ICAM5 IDH1 IDH2 IDH3A IDS IGFALS IGFBP2 IGFBP3 IGFBP4 IGFBP6 IGFBP7 IGLON5 IGSF8 IL1RAP IL6ST IPO5 ISLR ISYNA1 ITIH1 ITIH2 ITIH3 ITIH4 ITIH5 ITLN1 ITM2B JCHAIN KLK6 KLKB1 KNG1 KRT16 KRT27 KRT5 KRT71 L1CAM LAMA2 LAMB1 LAMC1 LAMC3 LAMP1 LAMP2 LAP3 LASP1 LCAT LCN1 LCP1 LDHA LDHB LGALS3BP LIMS2 LIN7C LINGO1 LMAN1 LMAN2 LMNA LPA LPP LRG1 LRP1 LRRC4B LRRN1 LSAMP LTBP4 LTF LUM LXN LY6H LYNX1 LYVE1 LYZ MAN1A1 MAN2A1 MAN2A2 MAN2B1 MAN2C1 MAP1A MAPRE1 MARK3 MASP1 MAT2A MAT2B MB MBP MCAM MCMBP MDH1 MDH2 MEGF8 METRN MFGE8 MIF MMP2 MOB4 MOG MPO MPP1 MPST MSN MSRB3 MT1E MTHFD1 MTMR1 MTPN MUCL1 MYH9 MYL1 MYL11 MYL12B MYL4 MYL6 MYL9 MYOC NACA NAGA NAP1L4 NAXD NAXE NCAM1 NCAM2 NCAN NEGR1 NELL2 NEO1 NFASC NFRKB NHERF1 NICOL1 NID1 NID2 NIT2 NME1 NPC2 NPEPPS NPL NPTN NPTX1 NPTX2 NPTXR NRCAM NRN1 NRXN1 NRXN2 NRXN3 NSFL1C NTM NTNG1 NUCB1 NUCLEOLIN NUTF2 OAF OGDH OGN OLA1 OLFM1 OLFML2A OLFML3 OMD OMG OPCML ORM1 OSTF1 P4HB PAEP PAFAH1B3 PAICS PALLD PAM PAPSS2 PARK7 PARP6 PCBP1 PCDH1 PCDH17 PCDH9 PCOLCE PCSK1N PCSK2 PCSK5 PCYOX1 PDHB PDIA3 PDIA4 PDLIM1 PDLIM2 PDLIM3 PDLIM5 PDLIM7 PDXK PDYN PEBP4 PEPD PF4V1 PFDN1 PFN1 PGD PGK1 PGLYRP2 PGM5 PGP PGRMC2 PHB1 PI16 PIK3IP1 PIP4K2B PKLR PLBD2 PLD3 PLD4 PLG PLP1 PLS1 PLTP PLXDC1 PLXDC2 PLXNB2 PNOC PODXL2 PPA1 PPBP PPIB PPIC PPP1CB PPP1R14A PPP2CA PRCP PRDX2 PRDX3 PRDX5 PRDX6 PRELP PRKCSH PRNP PROS1 PSAP PSAT1 PSMA1 PSMA2 PSMA3 PSMA7 PSMB3 PSMC3 PSMD1 PSMD11 PSMD13 PSMD2 PSMD5 PSMD9 PSME1 PSME2 PSMF1 PTGDS PTPA PTPRD PTPRF PTPRG PTPRN PTPRN2 PTPRS PTPRZ1 PVALB PYGB PYGM PZP QDPR QSOX1 RAB11A RAB1A RAB8A RAC1 RACK1 RAD23A RAN RANBP1 RARRES2 RBM12 RECK RELN RETN RGMA RHOA RIDA RNASE4 RNASE6 RNASET2 RNF123 RPN1 RPS25 RPSA RTN4R RTN4RL2 S100A10 S100A4 S100A8 S100A9 S100B SAA1 SAA2 SAA4 SCG2 SCG3 SCN2A SDF4 SDHB SELENBP1 SEMA4B SEMA7A SERPINA1 SERPINA3 SERPINA4 SERPINA5 SERPINA6 SERPINA7 SERPINB1 SERPIND1 SERPINE2 SERPINF1 SERPINF2 SERPING1 SERPINI1 SEZ6 SEZ6L SFXN2 SGSH SH3BGRL SHBG SHISA6 SIAE SLC2A1 SLC3A2 SLC4A1 SLIT1 SMOC1 SMPD1 SNCA SNED1 SNRPD3 SOD1 SOD2 SOD3 SORBS2 SORCS3 SORD SORL1 SORT1 SPARC SPARCL1 SPATA20 SPINK1 SPOCK1 SPOCK3 SPON1 SPP1 SPTA1 SPTAN1 SPTB SPTBN1 SRI SRP9 SRSF7 SRSF8 ST13 STIP1 STOM STX7 SULF2 SUSD5 SYT2 TAF15 TAGLN TAGLN2 TALDO1 TBCA TCN2 TF TFRC TGFB1I1 TGFBI TGM2 THBS1 THBS2 THRB THY1 TIMP1 TKFC TKT TLN1 TMEM109 TMEM132A TMEM198 TMEM59L TMOD1 TNFRSF21 TNR TNXB TP53I3 TPD52L2 TPI1 TPM1 TPM3 TPM4 TPP1 TREM2 TRIM28 TST TTR TUBA1A TUBB TUBB2B TUFM TXN TXNDC17 TXNRD1 UBE2D4 UBE2G1 UBE2N UBE2V1 UCHL1 UCHL3 USP14 USP5 VCAM1 VCAN VCL VCP VDAC2 VGF VIM VMO1 VNN2 VSIG4 VSTM2B VWF WBP2 WDR1 WFIKKN2 XPO7 YIPF3 YOD1 YWHAB YWHAE YWHAG YWHAQ YWHAZ ZC3H13 ZNF229 ZYX

Column: mmc2.xlsx-DDA_lib_RM_2uP-Unnamed_1
Caption: Supplemental Table S1
Genes (683): A1BG ABHD14B ABI3BP ACAA2 ACAD10 ACADM ACADS ACADVL ACLY ACO2 ACSL1 ACTA2 ACTN1 ACTN4 ACTR3 ACYP2 ADA2 ADD1 ADGRB1 ADGRL1 ADH1B AEBP1 AFM AGA AGRN AGT AHCY AHNAK AHSG AHSP AIFM1 AIFM3 AK1 AKAP12 AKR1A1 AKR1B1 ALB ALCAM ALDH1A2 ALDH6A1 ALDOC ALOX15 AMBP ANG ANP32B ANXA11 ANXA6 APCS APEH APLP1 APLP2 APMAP APOA1 APOA2 APOA4 APOB APOC2 APOD APOE APOH ARHGAP1 ARHGDIB ASPA ATIC ATOX1 ATP5F1A ATP5F1B ATP6AP1 ATRN AVP AXL AZGP1 B2M B3GALNT1 B4GAT1 BCAN BGN BLVRB BPGM BPNT2 BTD C1QB C1QC C1QTNF5 C1S C3 C4BPA C5 C6 C7 C8A C8B C8G C9 CACNA2D1 CACNA2D2 CADM1 CADM3 CADM4 CALB1 CALD1 CALM3 CAND1 CAP1 CAPN1 CAPZB CARHSP1 CAT CBLN3 CBR1 CCN3 CCT3 CCT4 CCT7 CCT8 CD109 CD14 CD163 CD38 CD44 CD55 CD59 CD5L CDC37 CDH1 CDH11 CDH13 CDH15 CDH2 CDH4 CDH6 CELSR2 CFB CFD CFH CFHR5 CFI CFL1 CFP CHGA CHGB CHI3L1 CHIT1 CHL1 CHRD CHST10 CKB CKM CLEC3B CLIC1 CLIC6 CLSTN1 CLSTN3 CLTC CLU CNDP1 CNN1 CNTFR CNTN1 CNTN2 CNTN6 CNTNAP4 COL12A1 COL14A1 COL18A1 COL1A1 COL1A2 COL3A1 COL6A1 COL6A2 COL6A3 COLEC12 CORO1A COX5A COXFA4 CP CPE CPN2 CPQ CR1 CRABP1 CRIP2 CRTAC1 CRYAB CRYZ CS CSF1 CSF1R CSRP1 CST3 CST6 CSTB CTSL CTSZ CTTN CUTA DAG1 DCC DCN DCTN2 DCUN1D1 DDAH1 DDI2 DDT DECR1 DHDH DKK3 DLAT DLD DLST DMTN DNER DNPEP DPP7 DPYSL2 DPYSL3 DSC3 DSP DSTN ECHS1 ECM1 ECM2 EEA1 EEF1A1 EEF1B2 EEF1G EFCAB7 EFEMP1 EHD2 EIF5A ENDOD1 ENO2 ENO3 ENPP2 EPB42 EPDR1 EPHA4 ERH ESD ETFA ETFB EXTL2 EZR F10 F12 F2 F5 FABP4 FABP5 FABP7 FAM3C FASN FAT2 FBLN1 FBLN2 FBLN5 FBN1 FCN3 FERMT3 FETUB FGA FGB FGFR1 FGFR2 FGG FHL1 FKBP2 FKBP3 FLNA FLNC FMOD FN1 FOLR1 FRZB FSTL4 FSTL5 FTH1 FTL FUCA1 FUCA2 FXYD1 GALNS GANAB GAPDH GAS6 GC GCLC GCLM GDI2 GFAP GFRA2 GLB1 GLIPR2 GLOD4 GLRX GM2A GNB1 GOLM1 GOT1 GOT2 GPC1 GPD1 GPI GPLD1 GPR37 GPR37L1 GPX1 GPX3 GSR GSS GSTP1 H1-2 H1-5 H2BC5 HADHB HBM HBQ1 HEXA HEXB HGFAC HINT1 HK1 HNRNPA2B1 HNRNPDL HNRNPK HNRNPR HP HPRT1 HPX HRG HSP90AA1 HSP90B1 HSPA4 HSPA5 HSPA8 HSPA9 HSPB1 HSPD1 HSPG2 HTRA1 ICAM1 IDH1 IDH2 IDH3A IDS IGFALS IGFBP2 IGFBP3 IGFBP4 IGFBP6 IGFBP7 IGSF8 IL1RAP IL6ST IPO5 ISLR ISYNA1 ITIH1 ITIH2 ITIH3 ITIH5 ITLN1 ITM2B JCHAIN KLK6 KLKB1 KNG1 KRT16 KRT5 L1CAM LAMA2 LAMB1 LAMC1 LAMC3 LAMP1 LAMP2 LAP3 LASP1 LCAT LCP1 LDHA LDHB LGALS3BP LINGO1 LMAN2 LMNA LPA LRG1 LRP1 LRRC4B LSAMP LTBP4 LTF LUM LY6H LYNX1 LYVE1 LYZ MAN1A1 MAN2A1 MAN2A2 MAN2B1 MAN2C1 MAPRE1 MASP1 MAT2A MAT2B MB MBP MCAM MDH1 MDH2 MEGF8 METRN MFGE8 MMP2 MOB4 MPP1 MPST MT1E MUCL1 MYH9 MYL1 MYL11 MYL4 MYL6 MYOC NAP1L4 NAXD NAXE NCAM1 NCAM2 NCAN NEGR1 NELL2 NEO1 NFASC NHERF1 NID1 NID2 NIT2 NME1 NPC2 NPEPPS NPTN NPTX1 NPTX2 NPTXR NRCAM NRXN2 NRXN3 NSFL1C NTM NUCB1 NUCLEOLIN OAF OGN OLA1 OLFML3 OMD OMG OPCML ORM1 P4HB PAEP PAFAH1B3 PAICS PALLD PAM PAPSS2 PARK7 PCBP1 PCDH1 PCDH9 PCOLCE PCSK1N PCYOX1 PDHB PDIA3 PDIA4 PDLIM1 PDLIM3 PDLIM5 PDLIM7 PDXK PDYN PEBP4 PEPD PF4V1 PFN1 PGD PGK1 PGLYRP2 PGP PHB1 PIK3IP1 PKLR PLBD2 PLD3 PLD4 PLG PLP1 PLTP PLXDC1 PLXDC2 PLXNB2 PPA1 PPBP PPIB PPIC PPP1CB PPP2CA PRCP PRDX2 PRDX3 PRDX5 PRDX6 PRELP PRKCSH PRNP PROS1 PSAP PSMA1 PSMA3 PSMA7 PSMB3 PSMC3 PSMD11 PSMD13 PSMD5 PSMD9 PSME1 PSME2 PTGDS PTPA PTPRD PTPRF PTPRG PTPRN PTPRN2 PTPRS PTPRZ1 PVALB PYGB PYGM PZP QDPR QSOX1 RAC1 RAD23A RANBP1 RARRES2 RBM12 RELN RETN RGMA RIDA RNASE4 RNASE6 RNASET2 RNF123 RPSA RTN4RL2 S100A10 S100A4 S100A8 S100A9 SAA4 SCG2 SCG3 SDF4 SDHB SELENBP1 SEMA4B SEMA7A SERPINA1 SERPINA3 SERPINA4 SERPINA5 SERPINA6 SERPINA7 SERPINB1 SERPIND1 SERPINE2 SERPINF1 SERPINF2 SERPING1 SERPINI1 SEZ6 SEZ6L SGSH SH3BGRL SHBG SHISA6 SIAE SLC2A1 SLC3A2 SLC4A1 SMOC1 SNCA SNED1 SOD1 SOD2 SOD3 SORBS2 SORCS3 SORD SORL1 SORT1 SPARC SPARCL1 SPINK1 SPON1 SPP1 SPTA1 SPTAN1 SPTB SPTBN1 SRI ST13 STIP1 STOM STX7 SULF2 SUSD5 TAGLN TAGLN2 TALDO1 TBCA TCN2 TFRC TGFB1I1 TGFBI TGM2 THBS1 THBS2 THY1 TIMP1 TKFC TKT TLN1 TMEM109 TMEM132A TMEM198 TMEM59L TMOD1 TNFRSF21 TNR TNXB TP53I3 TPI1 TPM1 TPM4 TPP1 TST TTR TUBB TUFM TXN TXNDC17 UBE2D4 UBE2N UCHL1 USP14 USP5 VCAM1 VCAN VCL VCP VGF VIM VMO1 VSIG4 VWF WDR1 WFIKKN2 YOD1 YWHAB YWHAE YWHAQ YWHAZ ZC3H13 ZYX

Column: mmc2.xlsx-Library_by_DDA_AGM-Unnamed_1
Caption: Supplemental Table S1
Genes (865): A1BG A2M AAMDC ABI3BP ACAA1 ACAA2 ACADM ACADS ACADVL ACLY ACO2 ACSL1 ACTA2 ACTN1 ACTN4 ACTR2 ACTR3 ADA2 ADAMTS1 ADD1 ADD2 ADD3 ADGRB1 ADGRL1 ADH1B ADIRF ADPRS ADSL AEBP1 AFM AGA AGO2 AGRN AGT AHCY AHNAK AHSG AHSP AIFM1 AJAP1 AK1 AK3 AKAP12 AKR1A1 AKR1B1 ALAD ALB ALCAM ALDH1A1 ALDH1A2 ALDOC ALOX15 AMBP ANK1 ANPEP ANXA1 ANXA11 ANXA5 ANXA6 ANXA7 APCS APEH APLP1 APLP2 APOA1 APOA2 APOA4 APOB APOBR APOC2 APOC3 APOD APOE APOH APP APRT ARHGAP1 ARHGDIB ARSB ASAH1 ASPA ASRGL1 ATP5F1A ATP5F1B ATP6AP1 ATP6AP2 ATRN AVP AXL AZGP1 B2M B3GALNT1 B4GALNT1 B4GAT1 BANF1 BCAM BCAN BGN BLMH BLVRB BPGM BPNT2 BSG BTD C16orf89 C1QB C1QC C1QTNF5 C1R C1S C3 C4BPA C5 C6 C7 C8A C8B C8G C9 CA1 CA2 CACNA1H CACNA2D1 CACNA2D2 CADM3 CADM4 CALB1 CALD1 CALM1 CALR CAMK2A CAND1 CAP1 CAPG CAPN1 CAPNS1 CAPZA2 CAPZB CARTPT CAT CBLN3 CBR1 CCN2 CCN3 CCT2 CCT3 CCT4 CCT6A CCT7 CCT8 CD109 CD14 CD163 CD200 CD38 CD44 CD55 CD5L CDC42 CDH1 CDH11 CDH13 CDH15 CDH2 CDH5 CDH6 CFD CFH CFHR5 CFI CFP CGREF1 CHGA CHGB CHI3L1 CHIT1 CHL1 CHST10 CKM CLEC11A CLEC3B CLIC1 CLIC5 CLSTN1 CLSTN3 CLTB CLTC CLU CNDP1 CNDP2 CNN1 CNN3 CNRIP1 CNTFR CNTN1 CNTN2 CNTN6 COL12A1 COL14A1 COL1A1 COL1A2 COL6A2 COL6A3 COLEC12 COPS4 CORO1A COX5A COX5B COX7A2 COXFA4 CP CPE CPN2 CPNE1 CPPED1 CPQ CRABP1 CRAT CRELD1 CRIP2 CRISP3 CRKL CRTAC1 CRYAB CRYZ CS CSF1 CSF1R CSRP1 CST3 CST6 CTBS CTSA CTSL CTSS CTSZ CTTN CUTA CZIB DAG1 DBN1 DBNL DCN DCTN2 DCUN1D1 DDAH1 DDI2 DECR1 DES DHDH DKK3 DLD DLST DMTN DNAJB2 DNER DNPEP DPEP2 DPP7 DPYSL2 DPYSL3 DSC1 DSP DSTN DUSP3 ECHS1 ECM1 ECM2 EEA1 EEF1D EFEMP1 EFEMP2 EFHD2 EFL1 EHD2 EIF3J EIF4A1 EMC10 ENDOD1 ENO1 ENO2 ENO3 ENPP2 ENPP4 ENPP6 EPB41 EPB42 EPDR1 EPHA4 ERH ERICH6B ERN1 ESD ETFA ETFB EXTL2 EZR F10 F12 F2 F5 F9 FABP4 FABP7 FAHD2A FAM3C FASN FAT2 FBLN1 FBLN2 FBLN5 FBN1 FBXO7 FCN2 FCN3 FERMT3 FETUB FGA FGB FGFR1 FGFR2 FGG FHL1 FLNA FLNC FMOD FN1 FOLR1 FRZB FSCN1 FSTL1 FSTL3 FSTL4 FSTL5 FTL FUCA2 FUS FXN FXYD1 GAA GALE GANAB GAS6 GATD1 GC GCLC GDI1 GDI2 GFAP GFRA2 GGH GLB1 GLIPR2 GLOD4 GLRX GMFG GNAI1 GNB1 GNL1 GNS GOLM1 GOT1 GOT2 GPD1 GPI GPLD1 GPR37 GPR37L1 GPX1 GPX5 GSDMA GSR GSTM4 GSTM5 GSTP1 H1-10 H1-3 H1-5 H2AC25 H2BC5 HABP2 HADH HADHA HADHB HAPLN4 HAVCR2 HBD HBM HBQ1 HEBP1 HEBP2 HELZ2 HEXB HGFAC HINT1 HK1 HMGN3 HNRNPD HNRNPH1 HPRT1 HPX HRG HSP90AB1 HSPA12A HSPA13 HSPA4 HSPA5 HSPA8 HSPB1 HSPD1 HSPG2 HTRA1 ICAM1 ICAM5 IDH1 IDH2 IDH3A IDS IGF1 IGFALS IGFBP2 IGFBP3 IGFBP4 IGFBP6 IGFBP7 IGLON5 IGSF8 IL1RAP IL6ST IPO5 ISLR ISYNA1 ITGB2 ITIH1 ITIH2 ITIH3 ITIH4 ITIH5 ITLN1 ITM2B JCHAIN KCTD12 KHSRP KIAA1549L KIT KLK6 KLKB1 KNG1 KRT14 KRT17 KRT27 KRT5 KRT6A KRT71 KRT72 L1CAM LAMA2 LAMB1 LAMC1 LAMP1 LAMP2 LAP3 LASP1 LCAT LCN15 LCP1 LFNG LGALS1 LGALS3 LGALS3BP LGALSL LIMS1 LIN7C LINGO1 LMAN1 LMAN2 LMNA LPP LRG1 LRP1 LRRC4B LRRN1 LSAMP LTBP4 LTF LUM LXN LY6H LYZ MAG MAN1A1 MAN2A1 MAN2A2 MAN2C1 MANBA MAP1A MAPRE1 MASP1 MAT2A MAT2B MB MBL2 MBP MCAM MCMBP MDH1 MDH2 MEGF10 MEGF8 MIF MINPP1 MMP2 MMRN2 MOG MPI MPO MPP1 MPST MSN MSRB3 MT1X MTHFD1 MTMR1 MTPN MYH1 MYH9 MYL1 MYL11 MYL12B MYL4 MYL6B MYL9 MYOC NAGA NAGK NAIP NAP1L1 NAP1L4 NAPA NAPRT NAXD NAXE NBL1 NCAM1 NCAM2 NCAN NDUFS3 NDUFV2 NEGR1 NELL2 NEO1 NFASC NFRKB NHERF1 NICOL1 NID1 NID2 NIPSNAP1 NIT2 NPC2 NPEPPS NPL NPTN NPTX1 NPTX2 NPTXR NRCAM NRN1 NRXN1 NRXN2 NSFL1C NTM NTNG1 NTRK2 NUCB1 NUCLEOLIN OAF OGDH OGN OLA1 OLFM1 OLFML2A OLFML3 OMD OMG OPCML ORM1 P4HB PAFAH1B3 PALLD PAM PAPLN PARK7 PCBD1 PCBP1 PCDH1 PCDH17 PCDH8 PCDH9 PCMT1 PCOLCE PCP4 PCSK1N PCSK2 PDCD5 PDCD6 PDHB PDIA3 PDIA4 PDLIM1 PDLIM3 PDLIM5 PDLIM7 PDXK PEDS1-UBE2V1 PF4V1 PFDN1 PFN1 PGK2 PGLYRP2 PGM1 PGM5 PGP PGRMC1 PI16 PIK3IP1 PIP4K2A PKLR PLBD2 PLD3 PLD4 PLEC PLG PLP1 PLS1 PLTP PLXDC1 PLXDC2 PLXNB2 PNOC PNP PODXL2 POMGNT1 PPBP PPP1CB PPP1R12A PPP1R12C PPP1R14A PPP2CA PRCP PRDX1 PRDX2 PRDX3 PRDX4 PRDX5 PRDX6 PRELP PRKCSH PRNP PROC PROS1 PROZ PSAP PSAT1 PSMA3 PSMA4 PSMA7 PSMB3 PSMB6 PSMB7 PSMC3 PSMD1 PSMD11 PSMD13 PSMD2 PSMD5 PSME1 PSME2 PSMF1 PTPRD PTPRF PTPRG PTPRN PTPRS PTPRZ1 PVALB PYGB PYGM PZP QSOX1 RAB1B RAB8A RAC1 RACK1 RAD23A RANBP1 RAP1A RARRES2 RECK REG1B RELN RETN RGMA RHOA RIMS1 RNASE4 RNASE6 RNF123 RPLP2 RPN1 RPSA RTN4R RTN4RL2 S100A8 S100A9 S100B SCG2 SCG3 SCG5 SCRG1 SDF4 SDHB SELENBP1 SEMA4B SEMA7A SERPINA1 SERPINA3 SERPINA4 SERPINA5 SERPINA6 SERPINA7 SERPINB1 SERPINB12 SERPIND1 SERPINE2 SERPINF1 SERPINF2 SERPING1 SERPINH1 SERPINI1 SEZ6 SEZ6L SFRP4 SGSH SH3BGRL SH3BGRL3 SHBG SIAE SLC25A6 SLC2A1 SLC3A2 SLC4A1 SLIT1 SLITRK1 SMOC1 SMPD1 SNCA SNED1 SNRPD3 SOD2 SOD3 SORBS2 SORCS3 SORD SORL1 SORT1 SPARC SPARCL1 SPATA20 SPINK1 SPOCK2 SPOCK3 SPON1 SPP1 SPTA1 SPTAN1 SPTB SPTBN1 SRI SRSF2 SRSF7 ST13 STIP1 STMN1 STOM STX7 SULF2 SUSD2 SUSD5 SYNCRIP TAGLN TAGLN2 TALDO1 TCN2 TF TFAM TFRC TGFBI TGM2 THBS1 THG1L THRB THY1 TIMM8A TIMP1 TKFC TKT TLN1 TMEM109 TMEM132A TMEM198 TNFRSF21 TNR TP53I3 TPD52L2 TPI1 TPM1 TPM4 TPP1 TPPP3 TREM2 TRIM28 TSN TST TTC1 TTR TUBA1B TUBB TUBB2A TUBB4B TUFM TXNDC17 UBA1 UBAC1 UBE2G1 UBE2K UCHL1 UCHL3 UGP2 UQCRC2 USP14 USP5 VAT1 VCAM1 VCAN VCL VCP VDAC2 VGF VIM VMO1 VNN2 VSIG4 VTA1 VWF WDR1 WFIKKN2 XPO7 YIPF3 YOD1 YWHAB YWHAE YWHAG YWHAQ ZNF229

Column: mmc2.xlsx-DDA_lib_AGM_2UP-Unnamed_1
Caption: Supplemental Table S1
Genes (707): A1BG A2M AAMDC ABI3BP ACAA2 ACADM ACADS ACADVL ACLY ACO2 ACSL1 ACTA2 ACTN1 ACTN4 ACTR3 ADA2 ADD1 ADD2 ADGRB1 ADGRL1 ADH1B ADSL AEBP1 AFM AGA AGRN AGT AHCY AHNAK AHSG AHSP AIFM1 AK1 AK3 AKAP12 AKR1A1 AKR1B1 ALAD ALB ALCAM ALDH1A1 ALDH1A2 ALDOC ALOX15 AMBP ANK1 ANXA1 ANXA11 ANXA5 ANXA6 ANXA7 APCS APEH APLP1 APLP2 APOA1 APOA2 APOA4 APOB APOC3 APOD APOE APOH APP ARHGAP1 ARHGDIB ASAH1 ASPA ATP5F1A ATP5F1B ATP6AP1 ATP6AP2 ATRN AVP AZGP1 B2M B3GALNT1 B4GAT1 BANF1 BCAN BGN BLMH BLVRB BPGM BPNT2 BSG BTD C16orf89 C1QB C1QC C1QTNF5 C1R C1S C3 C4BPA C5 C6 C7 C8A C8B C8G C9 CA1 CA2 CACNA2D1 CACNA2D2 CADM3 CADM4 CALB1 CALD1 CALM1 CALR CAMK2A CAND1 CAP1 CAPN1 CAPNS1 CAPZB CARTPT CAT CBLN3 CBR1 CCN2 CCN3 CCT2 CCT3 CCT4 CCT6A CCT7 CCT8 CD109 CD14 CD163 CD38 CD44 CD55 CD5L CDC42 CDH1 CDH11 CDH13 CDH15 CDH2 CDH6 CFD CFH CFHR5 CFI CFP CHGA CHGB CHI3L1 CHIT1 CHL1 CHST10 CKM CLEC3B CLIC1 CLSTN1 CLSTN3 CLTC CLU CNDP1 CNDP2 CNN1 CNN3 CNTFR CNTN1 CNTN2 CNTN6 COL12A1 COL14A1 COL1A1 COL1A2 COL6A2 COL6A3 COLEC12 CORO1A COX5A COX7A2 COXFA4 CP CPE CPN2 CPNE1 CPQ CRABP1 CRIP2 CRISP3 CRKL CRTAC1 CRYAB CRYZ CS CSF1 CSF1R CSRP1 CST3 CST6 CTBS CTSL CTSS CTSZ CTTN CUTA DAG1 DBNL DCN DCTN2 DCUN1D1 DDAH1 DDI2 DECR1 DHDH DKK3 DLD DLST DMTN DNER DPP7 DPYSL2 DPYSL3 DSC1 DSP DSTN DUSP3 ECM1 ECM2 EEA1 EEF1D EFEMP1 EFEMP2 EFL1 EHD2 EIF4A1 ENDOD1 ENO1 ENO2 ENO3 ENPP2 ENPP6 EPB41 EPB42 EPDR1 EPHA4 ERH ESD ETFA ETFB EXTL2 EZR F10 F12 F2 F5 F9 FABP4 FABP7 FAHD2A FAM3C FASN FAT2 FBLN1 FBLN2 FBLN5 FBN1 FCN2 FERMT3 FETUB FGA FGB FGFR1 FGFR2 FGG FHL1 FLNA FLNC FMOD FN1 FOLR1 FRZB FSCN1 FSTL1 FSTL4 FSTL5 FTL FUCA2 GANAB GAS6 GC GCLC GDI1 GDI2 GFAP GFRA2 GGH GLB1 GLIPR2 GLOD4 GLRX GMFG GNB1 GOLM1 GOT1 GOT2 GPD1 GPI GPLD1 GPR37 GPR37L1 GPX1 GSR GSTM4 GSTM5 GSTP1 H1-10 H1-3 H1-5 H2BC5 HABP2 HADHA HADHB HBD HBM HBQ1 HEXB HGFAC HINT1 HK1 HNRNPD HPRT1 HPX HRG HSP90AB1 HSPA12A HSPA13 HSPA4 HSPA5 HSPA8 HSPB1 HSPD1 HSPG2 HTRA1 ICAM1 IDH1 IDH2 IDH3A IDS IGFALS IGFBP2 IGFBP3 IGFBP4 IGFBP6 IGFBP7 IGLON5 IGSF8 IL1RAP IL6ST IPO5 ISLR ISYNA1 ITIH1 ITIH2 ITIH3 ITIH4 ITIH5 ITLN1 ITM2B JCHAIN KCTD12 KHSRP KIT KLK6 KLKB1 KNG1 KRT14 KRT17 KRT27 KRT5 KRT6A L1CAM LAMA2 LAMB1 LAMC1 LAMP1 LAMP2 LAP3 LASP1 LCAT LCN15 LCP1 LGALS1 LGALS3 LGALS3BP LIMS1 LINGO1 LMAN2 LMNA LPP LRG1 LRP1 LRRC4B LRRN1 LSAMP LTBP4 LTF LUM LY6H LYZ MAN1A1 MAN2A1 MAN2A2 MAN2C1 MANBA MAPRE1 MASP1 MAT2A MAT2B MB MBL2 MBP MCAM MDH1 MDH2 MEGF10 MEGF8 MINPP1 MMP2 MMRN2 MPO MPP1 MPST MSN MT1X MYH1 MYH9 MYL1 MYL11 MYL4 MYL6B MYOC NAGA NAGK NAP1L1 NAP1L4 NAPRT NAXD NAXE NBL1 NCAM1 NCAM2 NCAN NDUFS3 NDUFV2 NEGR1 NELL2 NEO1 NFASC NHERF1 NID1 NID2 NIT2 NPC2 NPEPPS NPTN NPTX1 NPTX2 NPTXR NRCAM NRXN1 NRXN2 NSFL1C NTM NUCB1 NUCLEOLIN OAF OGDH OGN OLA1 OLFML2A OLFML3 OMD OMG OPCML ORM1 P4HB PAFAH1B3 PALLD PAM PAPLN PARK7 PCBP1 PCDH1 PCDH9 PCMT1 PCOLCE PCSK1N PDHB PDIA3 PDIA4 PDLIM1 PDLIM3 PDLIM5 PDLIM7 PDXK PEDS1-UBE2V1 PF4V1 PFN1 PGK2 PGLYRP2 PGM1 PGP PI16 PIK3IP1 PKLR PLBD2 PLD3 PLD4 PLEC PLG PLP1 PLS1 PLTP PLXDC1 PLXDC2 PLXNB2 PNP PODXL2 POMGNT1 PPBP PPP1CB PPP1R12C PPP2CA PRCP PRDX1 PRDX2 PRDX3 PRDX4 PRDX5 PRDX6 PRELP PRKCSH PRNP PROC PROS1 PSAP PSMA3 PSMA4 PSMA7 PSMB3 PSMB6 PSMC3 PSMD11 PSMD13 PSMD2 PSME1 PSME2 PTPRD PTPRF PTPRG PTPRN PTPRS PTPRZ1 PVALB PYGB PYGM PZP QSOX1 RAB1B RAB8A RAC1 RAD23A RANBP1 RAP1A RARRES2 RELN RETN RGMA RHOA RNASE4 RNASE6 RNF123 RPSA RTN4RL2 S100A8 S100A9 SCG2 SCG3 SCG5 SDF4 SDHB SELENBP1 SEMA4B SEMA7A SERPINA1 SERPINA3 SERPINA4 SERPINA5 SERPINA6 SERPINA7 SERPINB1 SERPINB12 SERPIND1 SERPINE2 SERPINF1 SERPINF2 SERPING1 SERPINH1 SERPINI1 SEZ6 SEZ6L SH3BGRL SH3BGRL3 SHBG SIAE SLC25A6 SLC2A1 SLC3A2 SLC4A1 SLITRK1 SNCA SNED1 SOD2 SOD3 SORBS2 SORD SORL1 SORT1 SPARC SPARCL1 SPINK1 SPOCK2 SPOCK3 SPON1 SPP1 SPTA1 SPTAN1 SPTB SPTBN1 SRI ST13 STIP1 STOM STX7 SULF2 SUSD5 SYNCRIP TAGLN TAGLN2 TALDO1 TCN2 TF TFAM TFRC TGFBI TGM2 THBS1 THY1 TIMP1 TKFC TKT TLN1 TMEM109 TMEM132A TMEM198 TNFRSF21 TNR TP53I3 TPI1 TPM1 TPM4 TPP1 TPPP3 TREM2 TST TTR TUBA1B TUBB TUBB2A TUBB4B TUFM TXNDC17 UBA1 UBE2K UCHL1 UGP2 UQCRC2 USP14 USP5 VAT1 VCAM1 VCAN VCL VCP VDAC2 VGF VIM VMO1 VSIG4 VWF WDR1 WFIKKN2 YOD1 YWHAB YWHAE YWHAG YWHAQ
